Paper: PMC11102596
Gene lists read by software from the paper's tables and supplementary files (Rummagene). Names were converted to human gene symbols, whatever the organism studied; row order is not kept.

Column: ddae024.nxml-Table_1-Unnamed_13
Genes (10): INS, IL2RA, SH2B3, PTPN22, GATA4, RNLS, HLA-DQA1, CTLA4, HORMAD2, NRP1

Column: ddae024.nxml-Table_2-Unnamed_13
Genes (7): PTPN2, ERBB3, PTPN22, HLA-DQB1, SH2B3, INS, RNLS

Column: hmg-2023-ce-00676_ddae024_suplementary_tables_ddae024.xlsx-Suppl_Table_2-Unnamed_1
Genes (11): RNLS, CTLA4, IL2RA, HLA-DQB1, INS, PTPN22, NRP1, GATA4, SH2B3, HORMAD2, HLA-DQA1
